Gene lists read by software from the paper's tables and supplementary files (Rummagene). Names were converted to human gene symbols, whatever the organism studied; row order is not kept.

Genes (16): CCR3, CD163, CDKN1C, CFAP45, CRIP1, FCER1A, GPER1, GRB10, HDC, HTRA1, NAMPT, OLAH, SMPD3, STAG3, TPST1, VSIG4
Column: CPR-54-e12968-s009.xlsx-maternal_blood_DEGs_in_EOPE-Gene_name
Caption: their controls after data quality control and normalization (Figure 3A, Figure S4A‐B and Table **S3**)  Table S3  Click here for additional data file

Genes (294): AASDHPPT, ABHD3, ACAP2, ACSL1, ACTR2, ACTR3, ACY3, ADAM33, ADD3, ADRA1D, ADRB3, AGTPBP1, AMD1, ANKRD12, ARHGAP18, ARID4B, ARL6IP6, ARSD, ASAH1, ATMIN, ATOSA, B3GNT6, BACH1, BAZ2B, BCL6, BNIP2, BOD1L1, BTG1, C9orf72, CAB39, CAPZA2, CCDC126, CCNG2, CCPG1, CD164, CD46, CDC42EP3, CDC50A, CGGBP1, CHMP1B, CHSY1, CLCNKA, CLK1, CLK4, CMTM6, CMTM8, COG3, COX6B2, CPD, CPEB4, CREB5, CSGALNACT2, CTSS, CYB5R4, CYP2F1, DAPP1, DCP2, DDX17, DDX3X, DDX5, DDX60L, DEK, DENND2A, DFFA, DHX15, DNAL4, DOCK11, DPCD, DPYD, DR1, DUSP16, E2F3, EDEM3, EFR3A, EGLN1, EIF4G2, ELF1, ENOX2, ERBIN, ERO1A, ETS2, EXOC6, F13A1, FAS, FBXL3, FBXO11, FCHO2, FHIP2A, FLI1, FNDC3A, FOXJ1, FPR2, GAB2, GALC, GASK1B, GBP1, GBP3, GCA, GDF5, GJD4, GK, GLS, GNA13, GNG10, GNG8, GOLM2, GPR12, GPR142, GPR160, GRAMD1C, GSKIP, HBP1, HECA, HECTD4, HHEX, HNRNPH3, IDI1, IFNGR1, IFRD1, IGFBP2, IL15, IMPA1, INHBC, IRF2BPL, IRS2, ITGB1, JAK2, JMJD1C, KIR2DL4, KLF3, KLHL2, LAMA3, LBR, LEMD3, LMBRD1, LMBRD2, LPCAT2, LRRFIP1, LRRK2, LSS, LUC7L3, LYZL1, MAP2K1, MARCKS, MAT2B, MEGF9, MGAM, MME, MORC3, MOV10L1, MRFAP1, MRFAP1L1, MTPN, NABP1, NAMPT, NDFIP1, NEIL1, NEK7, NEMF, NFKBIB, NIN, NPTN, NRBF2, NT5C2, OR1L3, OR4X2, OR5V1, OR7E24, OSBPL8, OSTM1, PAG1, PAIP2, PAN3, PDK2, PDZK1IP1, PELI1, PGC, PHF20L1, PIP4P2, PIPOX, PJA2, PLEKHF2, PLXNC1, PNISR, PNRC2, PPM1B, PPP1CB, PPP1R12A, PPP4R1, PPT1, PRDM11, PRDX3, PRKAR1A, PRNP, PROKR1, PSAP, PSG2, PTAR1, PTEN, PTGER4, PTGS2, PTPN11, PTPN12, PTPRC, PUM2, QPCT, RAB1A, RAD21, RAP1A, RAP2C, RB1, RB1CC1, RBM47, REEP5, RESF1, RGS18, RGS2, RICTOR, RIPOR2, RNASEL, RNF138, RNF146, ROCK1, RP2, RPS6KA2, RSRP1, SACM1L, SAMSN1, SARAF, SDCBP, SEC14L4, SELENOT, SF3B1, SGK1, SHOC2, SKAP2, SLA, SLC15A4, SLC37A3, SLC38A10, SLC38A2, SLC40A1, SLC71A1, SLC71A2, SMCHD1, SMNDC1, SNRK, SNX10, SON, SP3, SPOPL, SRP9, SRSF10, SSC4D, SSTR2, STAG2, STAP2, STAT1, STX3, TAB2, TBXA2R, TDP2, TENT2, TGM2, THBD, TLR4, TMED5, TMEFF2, TMEM123, TMEM165, TMEM71, TMEM89, TPM1, TRIM25, TSC22D3, UBE2D1, UBXN10, UBXN4, UCKL1, USP15, USP32, USP6, VCPKMT, VMP1, WASHC4, XRN2, ZDHHC17, ZDHHC20, ZFAND5, ZNF217, ZNF267, ZNF333, ZNF395, ZRANB2
Column: CPR-54-e12968-s009.xlsx-DEGs_in_non-severe_LOPE-GeneName
Caption: their controls after data quality control and normalization (Figure 3A, Figure S4A‐B and Table **S3**)  Table S3  Click here for additional data file

Genes (76): ACSL1, ADIPOR1, ANK1, B2M, BCAM, C21orf58, CAMK2N2, CCNG2, CD52, CD79A, CD86, COMMD6, CPLX2, EPHX3, EVX1, EXOC3L2, FGF3, FGFBP2, FPR2, GPR160, GSPT1, GZMA, GZMH, HMGB1, IGF2, IRX5, ITM2A, KCNK7, LCE1A, LCE1C, LCE2D, LRP3, LYNX1, MEF2B, METTL26, MEX3D, MGAM, MMP9, MOGS, NAMPT, NBPF10, NRN1, NUCKS1, NYX, OGFR, OR2H1, ORMDL3, PGLYRP1, PI3, PRKAR1A, RANBP1, RAVER1, RBM38, RHBDL1, RNF10, RPL39, RPS15A, RPS26, SDK2, SF3A2, SHARPIN, SIPA1L1, SNCA, SOX17, SPATA2L, SYNE3, THBD, THY1, TLR4, TMEM165, TMEM175, UCN2, VNN1, XCL1, ZC2HC1A, ZNF683
Column: CPR-54-e12968-s009.xlsx-DEGs_in_severe_LOPE-Gene_name
Caption: their controls after data quality control and normalization (Figure 3A, Figure S4A‐B and Table **S3**)  Table S3  Click here for additional data file

Genes (573): AAK1, ABHD1, ACER1, ACTC1, ACTR5, ACY3, ADAM33, ADD3, ADRA1D, ADRB2, ADRB3, AGAP3, AHDC1, AIFM2, AK1, ALG3, ALOXE3, ALPG, ANGEL2, ANK1, ANKH, ANKRD12, ANKRD33, AP1S2, AP2A1, APC2, AQP5, ARAP2, ARGLU1, ARHGAP18, ARHGEF16, ARID1B, ARMH3, ARSD, ASB16, ASPHD1, ATOH7, ATOSB, ATP6V0C, ATP6V1G2, ATXN1L, B3GALNT1, B3GNT6, B4GALNT1, B4GALT2, BBC3, BCAM, BCL2, BCLAF1, BEST2, BHLHE22, BIRC3, BLVRB, BOK, BRAT1, BSG, C11orf42, C11orf68, C16orf86, C19orf25, C1orf198, C20orf141, C21orf58, C9orf50, CAB39, CACNA1B, CACNB3, CADM3, CALHM6, CAPZA2, CATSPER2, CAV1, CBX3, CCDC14, CCR10, CD244, CD300LB, CD36, CD6, CD79A, CDC34, CDC42EP4, CDC45, CDC50B, CDK5R2, CDR2L, CDSN, CEACAM19, CECR2, CELA2B, CHRD, CHRM1, CIZ1, CLCNKA, CLDN11, CLDN3, CLK1, CLPS, CNTNAP1, CORT, COX6B2, CPB1, CPLX2, CPTP, CRABP1, CRAMP1, CRHR2, CRYBB3, CSDC2, CSNK1G2, CT55, CTIF, CTNNB1, CTSS, CYP11B1, CYP24A1, CYP2F1, CYP3A43, D2HGDH, DBF4B, DBP, DCAF7, DCT, DDX5, DENND2A, DFFA, DGCR8, DHDDS, DLX2, DMWD, DNAJC4, DNAL4, DPCD, DPEP3, DPM1, DPM2, DPT, DUSP16, DUSP4, DUSP6, EDC3, EEF1A1, EEIG2, EFNA1, EIF4G1, ELF5, ELMOD2, ELOF1, EPHX3, ERBB3, ERCC2, EVPL, EVX1, EXOC3L2, F12, FAM120C, FAM180A, FAM181A, FAM219A, FAM43B, FAM47C, FBN1, FBN3, FBRS, FBXO17, FGF3, FGL2, FIBCD1, FIBIN, FIS1, FKBP1B, FOCAD, FOXC2, FOXH1, FOXJ1, FOXL1, FOXN1, FOXO4, FRMD1, FRMPD3, FTH1, FZD1, GAB2, GABBR1, GABRB2, GAD1, GALC, GATA1, GATA2, GBP3, GCFC2, GDF5, GFRA3, GGT1, GHSR, GIGYF1, GIPR, GJD4, GLS, GNG8, GOLGA8F, GOPC, GPC4, GPD1, GPR119, GPR12, GPR142, GPR156, GPR25, GPR31, GPR42, GRIN1, GRINA, GRPR, H6PD, HCRT, HECTD4, HELZ2, HEMK1, HES4, HID1, HMGB1, HMGN1, HMX2, HRC, HRH3, HSP90AA1, HSPA8, HSPB9, HTR1B, ICOSLG, IGDCC4, IGF2, IGFBP2, IL12RB1, IL17F, ILRUN, INHBC, IRAK1, IRF2BPL, IRX6, ISLR, ITGB1, JAK2, JAK3, JOSD2, KCNG1, KCNH2, KCNK15, KCNK7, KCNQ3, KIFC3, KIR2DL4, KIRREL3, KLF14, KLHDC7A, KLHL17, KLK14, KMT5A, KRT14, KRT31, KRT81, KRTAP11-1, KRTAP2-1, KRTAP4-1, KRTAP4-11, KRTAP4-12, KRTAP6-3, KTN1, LAMA3, LAMC3, LARGE2, LCE1A, LDLR, LENG8, LEPROTL1, LGR6, LHB, LIME1, LMBRD2, LMF1, LPAR6, LRAT, LRP3, LSM8, LSS, LTA, LUC7L3, LYL1, LYZL1, MAFF, MAGEA6, MAP1LC3A, MAP6D1, MATN1, MATR3, MCOLN1, MEF2B, MEF2D, METTL26, MEX3D, MFAP2, MFSD2A, MICALL2, MLXIP, MMP19, MMRN2, MOGS, MOS, MOV10L1, MRGPRF, MROH6, MRPL28, MT1E, MTSS2, MUC2, MUC4, MUC6, MUSK, MYADM, MYBL1, MYC, MYEOV, MYH14, MYOG, MYOZ3, N4BP2L2, NAB2, NAT10, NAT14, NFKBIB, NKIRAS2, NOS1, NPC1L1, NPHP3, NRN1, NSUN4, NTN3, NUMBL, NXF3, NYX, OBSCN, OGFR, OR10A4, OR11A1, OR1L3, OR2A25, OR2H1, OR4D2, OR4X2, OR5L2, OR5V1, OR7E24, ORMDL3, OSBP2, OSTM1, OTOS, OTUD6A, OXER1, OXTR, P2RX2, P2RX3, PACRG, PAQR8, PCDHB13, PCDHB4, PCDHB7, PCDHGA7, PCLO, PDK2, PDZK1IP1, PEAR1, PEF1, PGF, PHB2, PHETA2, PHOSPHO1, PIPOX, PLA2G4D, PLA2G5, PLAAT5, PLCXD2, PLEKHA3, PLEKHM1, PMEL, PNISR, PNPLA7, PNRC2, POFUT4, POMZP3, PORCN, POU4F2, PPAN, PPP2R5B, PRDM11, PRIMA1, PROKR1, PRP4K, PRPF40A, PRR29, PRR5, PRRG1, PSG2, PSIP1, PSMA4, PSMC6, PTCRA, PTGIR, PTPRC, PUS7, R3HDML, RAB1B, RAMAC, RAP1B, RAPSN, RARG, RAVER1, RBM38, RBMS2, RCC1, REEP1, RERE, RHBDL1, RHOV, RILP, RIPOR1, RNASE1, RNF187, RNF207, RNPC3, ROBO3, RORC, RPL3L, RPS6KA2, RPUSD1, RSRP1, RTBDN, RTL8A, RTN4RL1, RXRA, SACM1L, SCARA3, SCARA5, SCN3B, SDK2, SEC14L4, SEC16B, SENP7, SERPINB9, SF3A2, SF3B1, SFTPA1, SH2D5, SH3BP2, SHARPIN, SHD, SHISA4, SIPA1L1, SLC16A11, SLC17A9, SLC22A17, SLC22A23, SLC25A39, SLC25A45, SLC34A1, SLC34A3, SLC35A1, SLC38A10, SLC38A2, SLC5A2, SLC67A2, SLC6A8, SLCO3A1, SMCHD1, SMR3A, SORBS1, SOX21, SPATA2L, SPMAP2, SPRR1A, SPRY3, SPTBN4, SRC, SRSF11, SSC4D, SSTR2, ST6GALNAC4, STAT1, STRN4, SUCO, SYNE3, SYT5, TAAR2, TACR2, TAOK2, TBC1D20, TBKBP1, TBXA2R, TCOF1, TEAD1, TEAD3, TFF1, TFF3, TGM2, TH, THEM6, THY1, TIAM1, TIGD1, TMCC3, TMED5, TMEM145, TMEM164, TMEM175, TMEM230, TMEM252, TMEM40, TMEM86B, TMEM95, TNRC18, TNS1, TNXB, TOLLIP, TRAK1, TRAT1, TRIM10, TRPM5, TSPAN10, TTBK1, TTLL3, UBALD1, UBAP1, UBE2O, UBL4A, UBL4B, UBXN10, UBXN6, UCKL1, UGT2B15, UHRF1, UNC13D, UPK3B, USP1, VASH1, VCF1, VGF, VWA1, VWA7, WDR45, WDR93, YPEL4, ZC3H15, ZDHHC17, ZDHHC8, ZER1, ZIC5, ZKSCAN7, ZNF100, ZNF213, ZNF254, ZNF267, ZNF333, ZNF395, ZNF418, ZNF429, ZNF430, ZNF488, ZNF493, ZNF574, ZNF680, ZNF714, ZNF99, ZRANB2
Column: CPR-54-e12968-s009.xlsx-DEGs_between_LOPE_S_and_LOPE_NS-GeneName
Caption: their controls after data quality control and normalization (Figure 3A, Figure S4A‐B and Table **S3**)  Table S3  Click here for additional data file

Genes (92): ACTR3B, ACTR3C, ADAM12, AMD1, ANXA4, ATP11A, BHLHE40, BMP1, CALHM3, CAPN6, CD274, CDO1, CNNM4, CNPY2, CORO2A, CRIP1, CSF2RB, EBI3, EGFR, ENG, ERLIN1, FLT1, FLT4, FSTL3, GFOD2, GLRX, GPT2, GREM2, HACL2, HILPDA, HK2, HPCAL1, HTRA1, HTRA4, IL1R1, INHBA, INSIG1, ITGA5, KRT15, KRT19, LEP, LIMCH1, MBD2, MID1, MIF, MXI1, NDRG1, NNAT, NPB, OXGR1, PADI1, PAM, PAPPA2, PHYHIP, PIK3AP1, PLAAT3, PLIN2, PROCR, PRSS8, PSG9, QPCT, RASEF, RIMKLA, SASH1, SEMA7A, SEPTIN3, SFXN3, SH2B2, SH3BP5, SLC16A3, SLC35E1, SLC6A8, SLCO4A1, SMARCB1, SPAG4, SPATA13, SPCS3, STEAP4, STRA6, SYDE1, TCL1B, TFPI, TMEM45A, TMPRSS13, TPBG, TPTE, TREM1, UBE2D3, UBE2Q2, VGLL3, WDR86, ZNF765
Column: CPR-54-e12968-s008.xlsx-Upregulated_DEGs_in_EOPE-gene_name
Caption: with only 16 and 6 corresponding DEGs found in LOPE (Figure 2C and Table **S2**)  Table S2  Click here for additional data file

Genes (206): ACSS1, ACVRL1, ADAM28, ADAMTS1, AGTR1, AIF1, ALCAM, ALDH1A1, AMIGO2, ANTXR1, AP1S2, AP1S3, AQP9, ARHGAP9, ATP2B1, ATP6V1B1, ATP8B4, BAMBI, BIN1, BNC2, C11orf96, C1R, C2, CADM3, CCL13, CCR1, CD248, CD33, CD44, CD53, CD84, CDC42SE2, CDH11, CDKN1C, CELF4, CFD, CFI, CHN1, CHSY3, CMKLR1, COL14A1, COL1A1, COL1A2, COL3A1, COL4A1, COL5A1, COL5A2, COL6A1, COL6A2, CPXM1, CROT, CTHRC1, CXCL14, CYBB, CYBRD1, CYP24A1, CYTH4, DCN, DIPK2A, DKK2, DKK3, DLK1, DPYSL3, EBF1, ECI2, EGFL6, EHD2, ELF5, ENPP1, ENPP2, EPDR1, EPHX2, F13A1, FAM167B, FAM20A, FBN2, FCN1, FGF13, FGF7, FGFR1, FKBP10, FKBP7, FNDC1, FOLR2, FOXF1, FREM1, FXYD3, G0S2, GADD45A, GALNT11, GATA6, GATM, GJA1, GPC1, GPC4, GPR183, GPR34, GUCY1A1, HAPLN1, HHEX, HIGD1B, HPGDS, IGF1, IGF2, IGFBP6, IGSF6, IL6ST, ISLR, ITGBL1, KCNE3, KCNMA1, LAMA2, LAMC3, LILRB4, LOXL1, LRATD1, LRRC39, LRRN3, LUM, LYSMD2, MAFB, MAN1A1, MAPT, MATN2, MFAP4, MMP23B, MNDA, MOCS2, MPEG1, MRC2, MRGPRF, MYL9, NAV3, NID2, OLFML3, OXER1, PAMR1, PBX3, PCOLCE, PCSK5, PDLIM3, PDPN, PDZRN3, PDZRN4, PHYH, PIR, PITX2, PLAC9, PLEK, PLTP, PNMA8A, PRDM6, PRKCB, PRSS35, PTN, PTPRD, PTPRS, RAB3IL1, RAC3, RARRES2, REEP6, RFLNB, RSPO2, RUBCNL, RUNX1T1, SAMD5, SAMSN1, SCAMP5, SCN9A, SCUBE2, SELENBP1, SERPINE2, SH3BGRL, SLC16A10, SLC27A2, SLC28A2, SLFN11, SLIT2, SLIT3, SNAI2, SOCS3, SPI1, SPON1, SRPX, STK17B, STXBP6, SYNPO2, TCF21, TCF7L2, TGFBI, THBS1, TLR7, TMED9, TMEM176B, TMT1B, TNXB, TPST1, TSPAN5, UNC5B, VCAM1, VCAN, VSNL1, WLS, WNT2, ZNF503, ZNRF3
Column: CPR-54-e12968-s008.xlsx-Downregulated_DEGs_in_EOPE-gene_name
Caption: with only 16 and 6 corresponding DEGs found in LOPE (Figure 2C and Table **S2**)  Table S2  Click here for additional data file

Genes (16): ALDH1A1, C11orf96, CPXM1, DKK1, EPDR1, GAL, IGFBP6, ISLR, MGST1, OGN, PRDM1, RBP1, RBP4, TFF3, TPTE, TWIST2
Column: CPR-54-e12968-s008.xlsx-Upregulated_DEGs_in_LOPE-gene_name
Caption: with only 16 and 6 corresponding DEGs found in LOPE (Figure 2C and Table **S2**)  Table S2  Click here for additional data file

Genes (6): MAPT, PAG1, PBX3, SLC6A15, SPESP1, TMED9
Column: CPR-54-e12968-s008.xlsx-Downregulated_DEGs_in_LOPE-gene_name
Caption: with only 16 and 6 corresponding DEGs found in LOPE (Figure 2C and Table **S2**)  Table S2  Click here for additional data file

Genes (8): GATA2, HHEX, IGF2, KIR2DL4, ORMDL3, RGS2, RPL13A, TBXA2R
Column: CPR-54-e12968-s011.docx-0-Gene
Caption: LightCycle480 II. RPL13A was served as internal control. Primers (5’‐3’) are listed in Table **S5**  Table S5  Click here for additional data file

Genes (692): AASDHPPT, ABHD11, ABTB3, ACER2, ACSS1, ACTR3B, ACTR3C, ACVRL1, ADAM10, ADAM12, ADAM2, ADAM28, ADAMTS1, ADAMTS19, ADCY7, ADGRA2, ADRB1, AGTR1, AIF1, AKR1B10, ALCAM, ALDH1A1, ALKAL2, ALPK3, AMD1, AMIGO2, ANG, ANGPT2, ANKRD33, ANKRD36, ANKRD37, ANTXR1, ANXA4, AOC3, AP1S2, AP1S3, APBB1IP, APLN, APOL4, AQP9, AREG, ARHGAP22, ARHGAP45, ARHGAP9, ARHGEF37, ARHGEF4, ARID5A, ARMH4, ARMS2, ARNT2, ARRDC3, ASPA, ASTE1, ATP11A, ATP11B, ATP2B1, ATP2C2, ATP6V1B1, ATP8B4, B2M, B3GALT4, BACE1, BAMBI, BCL6, BCORL1, BHLHE40, BHLHE41, BIN1, BMP1, BMP4, BMX, BNC2, BTG2, BTNL9, C10orf90, C11orf96, C1R, C2, C4BPB, C6orf89, C8orf58, CADM1, CADM3, CALHM3, CALM1, CANX, CAPN6, CASKIN1, CCDC144A, CCDC183, CCDC80, CCL13, CCL28, CCN1, CCNL2, CCR1, CCR7, CCSAP, CD164L2, CD248, CD274, CD33, CD44, CD53, CD84, CDC42SE2, CDH1, CDH11, CDH13, CDKN1C, CDO1, CEACAM7, CEBPA, CELF1, CELF4, CFAP184, CFAP263, CFD, CFH, CFHR3, CFI, CGA, CHN1, CHPF, CHPT1, CHSY3, CIBAR1, CISD3, CLC, CLDN3, CLMB, CMKLR1, CNNM4, CNPY2, COL14A1, COL1A1, COL1A2, COL21A1, COL3A1, COL4A1, COL4A6, COL5A1, COL5A2, COL6A1, COL6A2, COL6A6, CORO2A, CPQ, CPXM1, CRH, CRIP1, CRIP2, CROT, CRYGN, CSF2RB, CST6, CTHRC1, CTNNAL1, CTSC, CTSK, CXCL14, CXCR2, CYB5R1, CYBB, CYBRD1, CYP11A1, CYP24A1, CYTH4, DCN, DEFA3, DIAPH3, DIPK2A, DISP2, DKK2, DKK3, DLK1, DPP4, DPPA4, DPYSL3, DRC10, DST, DZIP1, EBF1, EBI3, ECI2, EDN1, EDNRA, EFHD1, EGFL6, EGFR, EHD2, ELF3, ELF5, ELOVL2, EMB, ENG, ENPP1, ENPP2, ENTPD1, EPDR1, EPHB4, EPHX2, EPS8L1, EPS8L2, ERLIN1, ERLN, ERO1A, ERRFI1, ETV5, EVL, EZR, F13A1, F5, FAM120AOS, FAM156A, FAM156B, FAM167A, FAM167B, FAM20A, FAM221A, FAM47E, FBN2, FBXL16, FCN1, FCRLB, FGF13, FGF7, FGF9, FGFR1, FKBP10, FKBP2, FKBP7, FLT1, FLT4, FNDC1, FOLR2, FOXF1, FOXF2, FREM1, FRMD3, FRRS1, FSCN1, FSTL3, FTH1, FTL, FUT3, FXYD3, FZD1, G0S2, GADD45A, GADD45G, GALNT11, GAP43, GAREM1, GAS1, GASK1A, GATA6, GATM, GBA1, GDF15, GFOD2, GGTA1, GJA1, GLRX, GNAS, GOLM2, GP1BB, GP6, GPC1, GPC4, GPC6, GPIHBP1, GPR171, GPR183, GPR34, GPT2, GRAMD1B, GREM2, GRHL1, GRHL3, GUCA2A, GUCY1A1, GXYLT2, HACL2, HAPLN1, HAPLN2, HERPUD1, HFE, HHEX, HIF1A, HIGD1B, HILPDA, HIRA, HK2, HLTF, HMGB3, HMGCLL1, HNMT, HOXB2, HOXB5, HP, HPCAL1, HPGDS, HPR, HSD11B1, HTRA1, HTRA4, IDO1, IDS, IFNLR1, IGF1, IGF2, IGFBP6, IGSF6, IL1R1, IL27, IL6, IL6ST, INAVA, INHA, INHBA, INSIG1, INTS6L, ISLR, ITGA5, ITGBL1, ITIH3, JAG1, KANK4, KCNE3, KCNMA1, KCNMB4, KCNT1, KCTD12, KIF17, KL, KLHL42, KMT2E, KRAS, KRT15, KRT19, KRTAP26-1, KYNU, LAD1, LAMA2, LAMB1, LAMB3, LAMC3, LAP3, LAPTM4B, LATS2, LBH, LDHB, LEF1, LEP, LGALS1, LGALS3, LGALS8, LHB, LILRB4, LIMCH1, LIMD1, LIN7A, LINGO3, LONRF2, LOXL1, LOXL2, LRATD1, LRIG1, LRP4, LRRC1, LRRC39, LRRC8A, LRRC8E, LRRN3, LTBP2, LUM, LYN, LYSMD2, MAFB, MAFF, MAFK, MAGIX, MAGT1, MAN1A1, MAN1C1, MAP3K9, MAPT, MATN2, MBD2, MDFI, MEST, MFAP4, MGAT3, MICOS10-NBL1, MID1, MIF, MMP1, MMP23B, MNDA, MOCS2, MORN3, MPEG1, MRAP, MRC2, MRGPRF, MTMR4, MXI1, MXRA5, MYL9, MYO7B, NAB2, NAMPT, NAP1L1, NAV3, NCCRP1, NCOA1, NDRG1, NECTIN1, NECTIN3, NECTIN4, NEK11, NEURL1, NID2, NME4, NNAT, NOX4, NPB, NPL, NPM3, NPNT, NREP, NT5E, NTN4, NTRK2, OBSCN, OCRL, ODAD4, OLAH, OLFML3, OR7D2, ORMDL2, OSMR, OXER1, OXGR1, P2RX2, P2RY2, P3H1, P3H2, P3H3, PADI1, PALLD, PAM, PAMR1, PAPLN, PAPPA2, PAQR7, PBX3, PCOLCE, PCP4L1, PCSK5, PDLIM3, PDLIM4, PDPN, PDZRN3, PDZRN4, PHYH, PHYHIP, PIK3AP1, PIP5KL1, PIR, PITX2, PJA1, PLAAT3, PLAC9, PLCB1, PLEK, PLEKHA6, PLIN2, PLTP, PLXDC1, PNMA8A, POSTN, POU2F3, PPA2, PPL, PPP1R1C, PPP2R2B, PRDM6, PRDX3, PRKCB, PROCR, PRODH, PROK2, PRRG1, PRRX1, PRSS35, PRSS8, PRTFDC1, PSG9, PTGER2, PTGFR, PTGR1, PTN, PTPRD, PTPRS, PXK, QPCT, RAB3IL1, RAC3, RAD51AP1, RARRES2, RASAL3, RASEF, RDH13, REEP6, RETREG1, RFLNB, RGS2, RGS20, RHBDD2, RHEX, RHOBTB1, RIMKLA, RNF222, RNF32, ROR1, RSPO2, RUBCNL, RUNX1T1, RYR2, S100A12, S100A4, S1PR3, SAMD5, SAMSN1, SASH1, SAT1, SCAMP5, SCARB1, SCD5, SCN4B, SCN9A, SCP2, SCUBE2, SELE, SELENBP1, SELENOP, SEMA7A, SERPINE2, SFXN3, SH2B2, SH2B3, SH3BGRL, SH3BP5, SH3PXD2A, SHROOM4, SIGLEC6, SIPA1L1, SLAMF1, SLC11A2, SLC16A10, SLC16A3, SLC26A2, SLC27A2, SLC28A2, SLC2A1, SLC2A11, SLC35E1, SLC4A4, SLC60A2, SLC6A6, SLC6A8, SLC7A4, SLC7A5, SLC7A8, SLC9A4, SLCO2A1, SLCO4A1, SLFN11, SLIT2, SLIT3, SMARCB1, SMIM5, SMYD2, SNAI2, SOCS3, SORD, SP6, SPAG4, SPATA13, SPATA21, SPCS3, SPDYE3, SPDYE5, SPDYE8, SPI1, SPON1, SPP1, SPRY1, SPTLC3, SPX, SREBF1, SRPX, STBD1, STEAP4, STK17B, STRA6, STS, STT3A, STXBP6, SYDE1, SYNPO, SYNPO2, TAF15, TAMALIN, TCAF2, TCF21, TCF7L2, TCL1B, TECR, TFPI, TGFBI, THBS1, TINCR, TLE4, TLR7, TM7SF3, TMED9, TMEM107, TMEM132C, TMEM176B, TMEM229A, TMEM37, TMEM45A, TMEM45B, TMPRSS13, TMSB15A, TMT1B, TNFRSF21, TNXB, TOB1, TP53I11, TPBG, TPST1, TPTE, TRAF4, TREM1, TREML2, TRIM58, TSNARE1, TSPAN5, TTC28, TTYH1, TUB, TUBB3, TUG1, TUSC1, UBE2D3, UBE2Q2, UCHL1, UNC5B, UNK, UST, VCAM1, VCAN, VGLL3, VIM, VLDLR, VSIG10L, VSNL1, WDR86, WLS, WNT2, XYLT1, YIPF2, ZC2HC1A, ZC3H11A, ZCCHC14, ZCCHC2, ZEB2, ZNF114, ZNF217, ZNF28, ZNF428, ZNF503, ZNF630, ZNF701, ZNF703, ZNF765, ZNRF3, ZSWIM6
Column: CPR-54-e12968-s007.xlsx-DEGs_in_EOPE-GENE_name
Caption: publicly available dataset. 16 DEGs were identified after data quality control and normalization (Figure **S1**)  Table S1  Click here for additional data file

Genes (89): AADAC, AADACL2, ABLIM2, ADRA2C, ALDH1A1, ALDH1A2, APOO, AR, ARMC1, ATXN3, C11orf86, C11orf96, CAB39L, CANX, CCL21, CES1, CHRDL1, CNR1, COL4A4, CPXM1, CRYGN, CTSK, DIAPH3, DKK1, ENTPD3, EPDR1, F12, FGG, FOXF2, FOXL2, FOXL2NB, GAL, GAS1, GPR158, GREB1, HIRA, HTR2B, IGFBP6, ISLR, ITGB8, KCNK4, LONRF2, LRRN4CL, LTB, LYZL1, MAOB, MAPT, MEDAG, MGST1, OGN, OMD, PAEP, PAG1, PBX3, PCDH20, PLCB1, PRDM1, PRL, PRUNE2, RAMP1, RBP1, RBP4, REG1A, RORB, SCARA5, SCD5, SERPINA3, SLC6A15, SNAP91, SPESP1, SPINK5, SPOCK1, SPOCK2, STAR, STT3A, SULF2, SYNDIG1, TFF3, TMED9, TMEM132B, TNFRSF8, TPTE, TRPC4, TWIST2, UCHL1, WNT4, WT1, XRRA1, ZNF683
Column: CPR-54-e12968-s007.xlsx-DEGs_in_LOPE-GENE_name
Caption: publicly available dataset. 16 DEGs were identified after data quality control and normalization (Figure **S1**)  Table S1  Click here for additional data file

Genes (179): AADAC, AADACL2, ABTB3, ADAMTS19, ADORA2B, ALDH1A1, ALDH1A2, AMIGO2, APCS, APOL4, ARHGAP9, ARID5A, ARRDC3, ASIC1, ASS1, ASTE1, BHLHE41, BTNL9, C10orf90, C11orf86, C11orf96, C1R, C3, CAB39L, CACNA1G, CALM1, CCDC183, CD248, CD44, CD82, CDH13, CFD, CHRDL1, CHST7, COL4A4, CPAMD8, CPXM1, CRYL1, CTSK, CXCL14, DKK1, ELF5, ENG, EPDR1, ERLIN1, ERO1A, EVL, EZR, F12, F5, FAM120AOS, FAM167B, FAM20A, FBXL16, FCGRT, FLT1, FOXL2, FOXL2NB, FSCN1, FXYD3, GALNT11, GAP43, GAS1, GBA1, GPIHBP1, GRIN2C, HOXD10, HPCAL1, HS6ST2, HTR2B, HTRA1, IFI27L1, IGFBP2, IGFBP4, IGFBP6, IL3RA, INHA, INTS6L, ISLR, ITGB8, KCNE3, KIF17, LEP, LGALS3, LGI2, LILRB5, LONRF2, LRFN4, LRP4, LRRN4CL, LUM, MAOB, MAP3K5, MEDAG, MGST1, MICOS10-NBL1, MLX, MPZL1, MTSS1, MXRA5, NAV3, NDRG1, NEK11, OBSCN, OCRL, OGN, OLFML3, OMD, OXGR1, P3H2, PAMR1, PAPLN, PAPPA2, PC, PHLDA2, PHYH, PHYHIP, PLAAT1, PLXNA4, PPP1R1C, PRRX1, PRSS35, QPCT, RAB3IL1, RAB42, RAB7B, RAC2, RASEF, RBP1, RETREG1, RGL4, RGS2, RGS22, RORB, RPRM, RUBCNL, S100A12, S1PR3, SATB1, SCARA3, SCARA5, SCARB1, SCN9A, SIGLEC1, SIGLEC6, SLAMF1, SLC27A2, SLC28A2, SLC45A3, SLC6A8, SMO, SNAP91, SOAT1, SOCS3, SP6, SPAG4, SPDYE8, SSC5D, ST3GAL5, SULF2, SYNDIG1, SYTL4, TMEM132C, TMEM176A, TMEM229A, TMEM37, TMEM45B, TNFRSF8, TP53I11, TPGS2, TRPC4, TWIST2, UCHL1, WNT4, WNT5A, WT1, ZC2HC1A, ZNF114, ZNF516
Column: CPR-54-e12968-s007.xlsx-DEGs_between_LOPE_and_EOPE-GENE_SYMBOL
Caption: publicly available dataset. 16 DEGs were identified after data quality control and normalization (Figure **S1**)  Table S1  Click here for additional data file

Genes (134): ABHD3, ACTR3, ACY3, ADAM33, ADRA1D, ADRB3, AGTPBP1, ARID4B, ARL6IP6, ARSD, ATOSA, B3GNT6, BCL6, BNIP2, C9orf72, CAB39, CCDC126, CCNG2, CD46, CD52, CDC50A, CHMP1B, CLCNKA, CMTM6, COMMD6, CPLX2, CYB5R4, CYP2F1, DCP2, DDX3X, DEK, DENND2A, DNAL4, DUSP16, E2F3, EDEM3, EFR3A, ELF1, EPHX3, ERBIN, EVX1, EXOC3L2, EXOC6, FBXL3, FGF3, FHIP2A, FLI1, FNDC3A, GCA, GJD4, GNA13, GNG10, GPR12, GPR142, GSKIP, GZMA, HBP1, HHEX, HMGB1, HNRNPH3, IDI1, IFNGR1, IFRD1, IGF2, IMPA1, INHBC, IRF2BPL, KCNK7, KIR2DL4, KLHL2, LBR, LCE1C, LEMD3, LMBRD1, LRRK2, LYNX1, LYZL1, MEGF9, METTL26, MEX3D, MOGS, MORC3, MOV10L1, NAMPT, OR1L3, OR2H1, OR4X2, OR5V1, OR7E24, ORMDL3, PELI1, PIP4P2, PIPOX, PJA2, PNRC2, PPM1B, PRKAR1A, PROKR1, PSG2, PTAR1, PTGS2, PTPN12, RAB1A, RAD21, RAP1A, RAP2C, RB1, RB1CC1, RGS2, ROCK1, RP2, RPS6KA2, SACM1L, SDCBP, SEC14L4, SF3A2, SHOC2, SLC71A1, SMNDC1, SNX10, SPOPL, SRP9, SSTR2, SYNE3, TAB2, TBXA2R, TDP2, THY1, TMEM71, UCKL1, VCPKMT, XCL1, ZNF217, ZNF267
Column: CPR-54-e12968-s010.xlsx-Sheet1-Gene_name
Caption: therefore considered the possibility to use these hub genes as biomarkers of LOPE (Table **S4**)  Table S4  Click here for additional data file

Paper: PMC7848957
